Gene lists read by software from the paper's tables and supplementary files (Rummagene). Names were converted to human gene symbols, whatever the organism studied; row order is not kept.

Genes (1534): AAMP, AASS, ABCB7, ABCC2, ABCD2, ABHD5, ABLIM1, ABLIM3, ACACA, ACADVL, ACAT1, ACO1, ACOT8, ACSL3, ACSM3, ACTA2, ACTL6A, ACTL8, ACTN1, ACTN4, ACTR1A, ACTR1B, ACTR2, ACTR3, ACVR1, ACYP2, ADAM10, ADAM28, ADAR, ADD2, ADM, ADSL, AFF1, AGA, AGGF1, AGPAT1, AGPS, AHDC1, AIP, AKAP11, AKAP8L, AKR1B1, AKR1B10, AKR1C4, AKT2, AKT3, ALDH4A1, ALDH5A1, ALDH6A1, ALDH7A1, ALDH9A1, ALDOC, ALG3, ALOX5AP, AMOTL2, ANAPC13, ANAPC15, ANGEL2, ANKRD17, ANKRD26, ANKRD40, ANKRD46, ANP32E, ANXA1, ANXA13, ANXA6, AP1S1, AP2S1, AP3B1, AP3B2, AP3S1, AP4E1, APAF1, APBA3, APBB2, APOBEC3C, AR, AREL1, ARF6, ARFIP2, ARHGAP1, ARHGAP11A, ARHGEF18, ARID4B, ARIH2, ARL1, ARL6IP5, ARMC8, ARMCX6, ARNT, ARPC3, ARSL, ART1, ASCC2, ASCC3, ASF1A, ASH2L, ASPHD1, ASXL1, ATF1, ATF5, ATF6, ATG4A, ATP10D, ATP2A3, ATP2B4, ATP5F1B, ATP5F1C, ATP5F1D, ATP5MC3, ATP5ME, ATP5MG, ATP5PF, ATP5PO, ATP6V0A1, ATP6V0A2, ATP6V1B2, ATP6V1D, ATP6V1F, ATP6V1H, ATP7A, ATP8A1, ATR, ATRX, ATXN1, AURKB, AZIN1, B2M, B4GALT4, BAG1, BAG2, BANF1, BARD1, BAX, BAZ2A, BBLN, BBX, BCAS2, BCKDHB, BCL11A, BCL2A1, BCL2L1, BDKRB1, BET1, BICC1, BIN1, BIRC2, BLM, BLMH, BLZF1, BMP1, BMPR1B, BNIP2, BNIP3L, BRAF, BRCA1, BRCA2, BSG, BTAF1, BTBD3, BTC, BTG2, BTN2A1, BTN3A1, BTN3A2, BUB1B, BUB3, BUD23, BZW1, C11orf58, C17orf75, C4BPA, C4BPB, C5orf15, C5orf22, C6orf47, CACNB1, CACYBP, CAD, CALCOCO1, CALCOCO2, CALCRL, CALD1, CALM2, CALM3, CALR, CAMTA1, CAPN7, CAPZA2, CARD8, CASC3, CASP4, CASP8, CBL, CBLB, CBR1, CBR4, CCDC6, CCDC69, CCDC86, CCDC93, CCL2, CCN2, CCN5, CCNA2, CCNB1, CCNC, CCNF, CCNI, CCNT2, CCS, CCT2, CCT4, CCT5, CCT6A, CD2AP, CD2BP2, CD38, CD40, CD59, CD63, CD68, CD80, CD8A, CDC14A, CDC16, CDC23, CDC25A, CDC25C, CDC27, CDC42EP4, CDC5L, CDC7, CDH19, CDIPT, CDK2, CDK2AP1, CDK5R2, CDK7, CDKL2, CDKN1B, CDKN1C, CDKN2D, CDR2L, CEACAM1, CELSR3, CENPB, CEP164, CEP170, CEP250, CEP350, CEP57, CEP68, CES2, CFB, CFD, CFH, CFL1, CFLAR, CGGBP1, CHD8, CHM, CHMP2A, CHN1, CHUK, CIITA, CKS2, CLASP1, CLBA1, CLCN3, CLEC2B, CLIC4, CLNS1A, CLOCK, CLTA, CLTB, CLTC, CNKSR3, CNOT1, CNP, COASY, COG4, COIL, COL4A6, COL5A2, COLGALT2, COPB2, COPS5, COQ9, COX17, COX5B, COX6B1, COX7A2, COX7B, CP, CPD, CPEB3, CPSF6, CRADD, CREB1, CREB3, CREB5, CREBL2, CREG1, CREM, CRK, CRTAP, CRTC1, CRYAB, CRYZ, CS, CSNK1A1, CSNK2A1, CSTF2T, CTNNA1, CTSS, CUL5, CUL7, CXCL1, CXCL2, CXCL3, CXCL5, CYB5A, CYB5B, CYLD, CYP24A1, CYP3A5, CYP4F11, DAB2, DAD1, DAXX, DBI, DCC, DCLRE1A, DDAH2, DDB2, DDC, DDX19B, DDX3X, DDX46, DDX5, DEDD, DEFB1, DFFA, DGKA, DGUOK, DHCR24, DHPS, DHRS3, DHX16, DHX29, DHX38, DHX8, DHX9, DIAPH2, DLD, DLG2, DLG4, DMC1, DMXL2, DNAAF11, DNAH7, DNAJB4, DNAJC11, DNAJC3, DNAJC9, DNAL4, DNM1, DNMBP, DNTTIP2, DOCK1, DOCK4, DPY19L4, DPYD, DPYSL3, DRG2, DSP, DST, DTD1, DUSP10, DUSP6, DVL3, DXO, DYNC1I1, DYNC2LI1, DYNLT3, DZIP1, E2F3, E2F4, E2F6, EBP, ECD, ECE2, ECH1, ECM1, EEF1A1, EEF1B2, EEF2, EFCAB14, EFNB1, EGF, EGR4, EIF2AK2, EIF2B4, EIF2S3, EIF4B, EIF4EBP1, EIF4G1, ELK1, EMP3, EMX1, ENDOG, ENPP4, ENSA, ENTPD4, ENTPD5, ENTPD6, EPAS1, EPB41L2, EPHA3, EPHA4, EPM2A, EPM2AIP1, EPRS1, EPS15, EPS8, ERAL1, ERBB2, ERBB3, ERCC1, ERCC2, EREG, ERF, ERGIC3, ESPL1, ESR2, ETFDH, ETHE1, ETV1, ETV3, ETV6, EVI2B, EXO1, EXOSC10, EXOSC7, EXOSC9, EXT2, EXTL2, EYA4, F2RL1, F2RL2, FADS1, FADS2, FAM20B, FAM32A, FAM3A, FBL, FBN1, FBXL5, FECH, FEN1, FER, FGA, FGB, FGF9, FGL1, FH, FKBP4, FKBP9, FLNB, FMR1, FNBP4, FNDC3A, FNTA, FOSL1, FOXA1, FOXM1, FRG1, FRYL, FTSJ1, FUBP3, FUCA1, FUT1, FUT5, FXR2, FYN, GABPA, GADD45B, GALT, GANAB, GART, GATA3, GCH1, GCLM, GDF10, GDI2, GEM, GET1, GFPT1, GGCX, GGH, GGPS1, GH1, GHITM, GLG1, GLI1, GLIPR1, GLO1, GLRX, GM2A, GMFB, GNA13, GNG5, GNS, GOLGA1, GORASP2, GOSR2, GPD1L, GPR176, GPR19, GPX3, GRB2, GRB7, GRK5, GRN, GSR, GSTP1, GTF2B, GTF2E1, GTF2F1, GTF2F2, GTF2H1, GTF2H4, H1-2, H1-3, H1-4, H2AC11, H2AC13, H2AC15, H2AC17, H2AZ1, H2BC11, H2BC12, H2BC13, H2BC14, H3C10, H3C11, H4C13, H4C2, H4C3, H6PD, HAS2, HAT1, HAVCR1, HAX1, HBP1, HCCS, HDAC1, HDAC6, HEXA, HEXIM1, HIF1A, HIRIP3, HLA-A, HLA-DMB, HLA-DOB, HLA-DPB1, HLA-E, HLA-F, HLF, HMBS, HMGCS1, HMGN3, HMMR, HMOX2, HNMT, HNRNPDL, HOXB13, HOXB5, HOXB7, HOXD8, HRH1, HSD17B6, HSD17B8, HSF2BP, HSPA1A, HSPA5, HTATSF1, HTR1D, IARS1, IBTK, ID1, ID2, ID3, IDH3A, IDH3G, IDI1, IDS, IER2, IER3, IFI35, IFI6, IFIH1, IFIT1, IFIT2, IFIT5, IFITM2, IFNGR1, IFRD1, IGF2BP3, IGF2R, IGHMBP2, IKBKE, IL12A, IL15, IL17RA, IL18, IL1RAP, IL6, IL6R, ILRUN, IMPDH2, ING1, ING3, INSL4, INSR, INTS1, IPO7, IPO8, IQGAP2, IREB2, IRF2, IRF3, IRF7, IRX3, IRX5, ISG15, ISG20, ITCH, ITGA10, ITGA3, ITGB3BP, ITGB5, ITM2B, ITPR2, JADE2, JADE3, JAK1, JMJD1C, JOSD1, JRKL, KATNA1, KATNB1, KBTBD2, KDELR2, KHDRBS1, KHK, KIAA0586, KIAA0753, KIF13B, KIF1B, KIF22, KIF23, KIF2C, KIF5B, KIFAP3, KIFC1, KIN, KLF10, KLF12, KLHL20, KLHL9, KPNA6, KRT15, KRT4, KRT8, KSR1, LAMA3, LAMB1, LAMC2, LAMP1, LAMP2, LANCL1, LCMT2, LCN2, LDHA, LDHB, LDOC1, LEPR, LGALS3BP, LGMN, LIAS, LIPA, LLGL1, LMAN2, LMO1, LMTK2, LPIN1, LPP, LPXN, LRPPRC, LRRC41, LRRC8B, LSM1, LSM2, LSM4, LSM6, LYN, M6PR, MAD2L1, MAGED1, MAP2K1, MAP2K3, MAP2K5, MAP3K11, MAP3K13, MAP3K5, MAP3K8, MAP4K2, MAPK1, MAPK14, MAPKAP1, MAPRE1, MAPRE3, MARCKS, MARK2, MB, MBD4, MBNL2, MCC, MCCC2, MCM5, MCM6, MCRS1, MDH2, MDM4, MDN1, ME2, MECP2, MED6, MED8, MEF2A, MEIS1, MEIS2, MERTK, MET, METAP2, METTL1, METTL3, MFAP1, MFGE8, MFN1, MGAT2, MICA, MICB, MICU2, MIPEP, MKI67, MKLN1, MKNK1, MKRN1, MLF1, MLF2, MLH1, MLH3, MLLT1, MMP10, MMP7, MNAT1, MORF4L2, MPC2, MPHOSPH10, MPP2, MPZL1, MR1, MRE11, MRPL3, MRPL58, MRPS11, MRPS18B, MRPS31, MRTFA, MSMB, MSX2, MT1X, MTAP, MTERF1, MTF2, MTFR1, MTG1, MTIF2, MTM1, MTMR2, MTMR3, MTMR4, MTRR, MUTYH, MYBPC1, MYC, MYCBP2, MYDGF, MYO1D, MYO1E, NAP1L1, NAP1L3, NAPG, NARS1, NBN, NBR1, NCKAP1, NCLN, NCOA3, NCOA4, NCOA6, NCSTN, NDRG1, NDUFA1, NDUFA5, NDUFA9, NDUFAB1, NDUFAF1, NDUFB5, NDUFB8, NDUFS1, NDUFS3, NDUFS4, NDUFS6, NELFE, NENF, NEO1, NET1, NEU3, NF1, NFATC4, NFE2, NFKB2, NFKBIA, NFKBIE, NFKBIL1, NFX1, NFYC, NKTR, NLE1, NME3, NMI, NMT1, NOAZFP, NONO, NPC1, NPEPPS, NPHP1, NPM3, NPR3, NPTN, NR2F1, NR3C2, NR4A2, NR4A3, NR5A2, NR6A1, NRAS, NRCAM, NRDC, NRIP1, NRTN, NTRK3, NUBP1, NUDC, NUDT13, NUDT21, NUFIP1, NUP133, NUP160, NUP205, NUP214, NUP50, NUP98, NXF1, OAS1, OASL, OAT, OAZ1, OCRL, ODC1, OLFML2B, OPHN1, OSBP, OSBPL1A, OSBPL8, OSMR, OTUB1, OTUD3, OXSR1, PABPC1, PAFAH1B2, PAFAH1B3, PAICS, PAK2, PAK5, PAPPA, PAPSS1, PARK7, PARP2, PARP4, PAX2, PCBP1, PCBP2, PCCA, PCDH9, PCDHB11, PCGF1, PCK2, PCLAF, PCMTD2, PCNA, PCSK7, PDCD11, PDCD2, PDCL, PDE3B, PDGFB, PDK2, PDLIM5, PDXK, PEBP1, PEMT, PEPD, PEX11B, PEX12, PEX13, PEX14, PEX19, PFDN1, PFDN6, PFN1, PHB1, PHF14, PHF20, PHF21A, PHGDH, PHKA1, PHKG1, PHKG2, PHTF1, PHTF2, PHYH, PI3, PIAS1, PIAS4, PICALM, PIGA, PIGB, PIGK, PIGL, PIGO, PIK3C3, PIK3CA, PIK3R3, PINK1, PJA2, PKN2, PLA2G4A, PLA2G4C, PLAT, PLK4, PLOD3, PLP2, PLPBP, PLPP3, PLS3, PLSCR1, PLXND1, PMAIP1, PML, POLD1, POLD4, POLE3, POLG2, POLR1F, POLR2E, POLR2F, POLR3F, POLRMT, POR, POU2F1, POU3F2, PPAT, PPBP, PPFIBP1, PPID, PPIF, PPIL6, PPM1G, PPM1H, PPP1CA, PPP1R11, PPP1R12B, PPP1R2, PPP1R3D, PPP1R8, PPP2R1B, PPP2R2A, PPP2R5C, PPP3CC, PPP3R1, PPP4C, PPRC1, PRAF2, PRDM1, PRDX3, PRKAB1, PRKAB2, PRKCSH, PRKD2, PRMT2IP, PRNP, PROCR, PRPF3, PRPF31, PRPF40A, PRPS1, PRR3, PRRG1, PSAP, PSIP1, PSKH1, PSMA2, PSMA3, PSMA4, PSMB1, PSMB3, PSMB4, PSMB6, PSMB9, PSMC1, PSMC2, PSMC4, PSMD1, PSMD10, PSMD12, PSMD6, PSMD9, PSME1, PSME2, PTGES3, PTMA, PTOV1, PTPN13, PTPRG, PTPRH, PTS, PTTG1, PUM3, PWP1, R3HCC1, R3HDM1, RAB11A, RAB11B, RAB11FIP2, RAB13, RAB14, RAB28, RAB29, RAB30, RAB3GAP1, RAB5A, RAB5B, RABAC1, RABL3, RACK1, RAD1, RAD21, RAD50, RAD51AP1, RALB, RANBP2, RANGAP1, RARG, RARS1, RASA1, RB1CC1, RBBP6, RBBP8, RBL1, RBM10, RBM19, RBM6, RBMS1, RBMS2, RBMS3, RBMX, RBMX2, RCHY1, RDH11, RDX, REEP1, RELB, RFC3, RFC5, RFX1, RFX5, RGS5, RHOBTB2, RHOQ, RIN2, RLF, RLIG1, RNASE4, RND1, RNF113A, RNF4, RNF41, RNF6, ROCK2, ROR1, RORA, RPA1, RPL10, RPL11, RPL14, RPL22, RPL23, RPL23A, RPL27, RPL29, RPL30, RPL31, RPL34, RPL36AL, RPL37, RPL38, RPL4, RPL41, RPL5, RPL6, RPL9, RPLP0, RPLP2, RPP30, RPS11, RPS12, RPS16, RPS18, RPS19, RPS20, RPS24, RPS26, RPS27A, RPS29, RPS3, RPS4Y1, RPS6, RPS6KB1, RPS8, RPS9, RRAGA, RRAGB, RRAS, RRN3, RRS1, RTN4, RUFY3, RUNX1, RUVBL1, RUVBL2, RXYLT1, RYK, SAMHD1, SAR1A, SART3, SATB2, SAXO6, SC5D, SCAMP1, SCARB1, SCARB2, SCD, SCFD1, SCG2, SCGB1D2, SCNN1G, SCP2, SCRN1, SCYL3, SDC2, SDHD, SEC22B, SEC23A, SEC23B, SEC23IP, SEC24D, SELENOP, SELL, SEMA3A, SEMA3E, SEMA6A, SENP6, SEPHS2, SERPINA3, SERPINB8, SERPINE1, SETBP1, SETD2, SETDB1, SETX, SF3A2, SF3A3, SF3B3, SFI1, SFPQ, SFRP1, SFRP4, SFT2D2, SH3GL1, SHOX2, SIAH2, SIX1, SKIC8, SLC10A3, SLC11A2, SLC14A2, SLC16A1, SLC16A2, SLC16A4, SLC17A1, SLC17A3, SLC19A2, SLC25A14, SLC25A16, SLC31A2, SLC35A1, SLC36A1, SLC37A4, SLC38A6, SLC39A14, SLC4A2, SLC4A7, SLC5A6, SLC61A1, SLC7A11, SLPI, SMAD3, SMAD4, SMAD5, SMARCA5, SMARCB1, SMARCD1, SMG5, SMNDC1, SMPD2, SMPDL3B, SMURF2, SNAP23, SNAP25, SNAPC1, SNRPB2, SNRPC, SNRPD3, SNRPE, SNRPG, SNTB2, SNX3, SNX4, SOCS1, SOCS2, SOCS3, SOD1, SON, SOX12, SOX4, SP100, SP110, SPHK2, SPP1, SPRY1, SPTLC1, SRGAP3, SRP19, SRP54, SRPK1, SRPK2, SRPX2, SRRM2, SSB, SSBP1, SSBP2, SSNA1, SSR1, SSR2, SSRP1, SSX2IP, ST7, STAG2, STAM, STAMBP, STARD13, STAT1, STAT2, STAT6, STEAP1, STIL, STK35, STK38L, STRN3, STT3A, STX10, STX12, STX2, STX8, SUB1, SUCLG2, SUCO, SUOX, SUPT20H, SUPV3L1, SYMPK, SYNCRIP, SYT1, TAF10, TAF11, TAF13, TAF15, TAF1A, TAF5, TAF6L, TAP1, TAP2, TAPBP, TARDBP, TARS1, TBCE, TCF7L2, TCN1, TDRD7, TEP1, TERF1, TFCP2, TFDP2, TFEC, TFPI, TFRC, TGFB2, TGFB3, TGFBR2, THBD, THBS1, THOC2, THUMPD1, TIA1, TIAL1, TIMELESS, TIMM17A, TIMM8A, TIPARP, TIPRL, TLE2, TLE4, TLL2, TLN1, TM9SF2, TMCC1, TMCC2, TMED2, TMED5, TMEM106C, TMEM109, TMEM115, TMEM147, TMEM63A, TMEM94, TMF1, TMPO, TNFAIP3, TNFAIP6, TNFRSF10B, TNFRSF1A, TNFSF9, TNPO2, TNR, TNS2, TOE1, TOMM20, TOP3A, TOR1B, TP53BP2, TPD52L1, TPMT, TPP1, TPR, TRIM21, TRIM23, TRIM26, TRIM31, TRIM32, TRIM38, TRIM44, TRIO, TRIP6, TRMT1, TRPA1, TRPC1, TRPC6, TSC22D2, TSHR, TSN, TSPAN6, TSPYL2, TTC3, TTF1, TTF2, TTK, TTLL1, TTLL4, TTYH2, TUBB, TUBGCP3, TUSC2, TXNDC9, TXNIP, TXNL1, TYMS, U2AF2, UBB, UBE2A, UBE2B, UBE2G1, UBE2H, UBE2V2, UBE3B, UBE4B, UBL3, UBQLN2, UBR2, UCHL1, UCHL3, UCK2, UFD1, ULK1, UMPS, UPF1, UPF2, UPK1B, UQCRB, UQCRC1, UQCRFS1, UQCRH, UROD, UROS, USF2, USP11, USP12, USP15, USP19, USP33, USP34, USP6NL, UVRAG, VAMP8, VAPA, VASP, VBP1, VGF, VPS11, VPS52, VRK2, VTN, WARS1, WASF1, WBP1L, WDR45, WDR46, WWOX, WWP2, XDH, XPA, XPO6, XRCC5, YAP1, YIPF1, YIPF2, YKT6, YME1L1, YPEL1, YTHDC1, YTHDC2, YWHAB, YWHAE, YWHAH, YWHAZ, ZBTB11, ZBTB17, ZBTB33, ZBTB40, ZC3HAV1, ZFP36L1, ZFY, ZFYVE16, ZFYVE26, ZHX2, ZKSCAN1, ZMYM4, ZNF136, ZNF189, ZNF195, ZNF197, ZNF202, ZNF205, ZNF207, ZNF211, ZNF212, ZNF23, ZNF239, ZNF267, ZNF274, ZNF3, ZNF324, ZNF337, ZNF384, ZNF43, ZNF45, ZNF451, ZNF510, ZNF549, ZNF646, ZNF652, ZNF710, ZNF76, ZNF84, ZNHIT3, ZNRD2, ZPR1, ZSCAN26, ZSCAN9, ZWINT
Column: 12864_2016_2842_MOESM12_ESM.xlsx-targets_of_IRF8_in_NSCLC-COX7C

Genes (429): ACADVL, ACAT1, ACTL6A, ACTN1, ACTN4, ACVR1, ADAR, ADM, ADSL, AKR1B1, AKT2, ALDOC, ALOX5AP, ANXA1, AP1S1, AP2S1, AP3B1, APAF1, APOBEC3C, ARNT, ART1, ASCC3, ASF1A, ASH2L, ATF1, ATF6, ATP2A3, ATP2B4, ATP6V1H, ATP7A, ATR, ATRX, B2M, BAG1, BARD1, BAX, BCL2L1, BDKRB1, BIRC2, BLM, BMPR1B, BNIP3L, BRCA1, BRCA2, BSG, BTG2, C4BPA, C4BPB, CALCOCO2, CALCRL, CALM3, CALR, CAPZA2, CASC3, CASP8, CCL2, CCN2, CCNA2, CCNB1, CCS, CD38, CD40, CD59, CD63, CD8A, CDK2, CDK7, CDKN1B, CDKN2D, CEP164, CFB, CFD, CFH, CFL1, CHUK, CIITA, CLOCK, COPS5, CRADD, CREB1, CREB3, CRK, CRYAB, CTNNA1, CTSS, CUL5, CUL7, CXCL1, CXCL2, CXCL3, CYLD, CYP4F11, DAXX, DCLRE1A, DDB2, DDX3X, DDX5, DEFB1, DGKA, DHCR24, DHX9, DNAJB4, DNAJC3, DOCK1, DPYSL3, DSP, DST, DUSP10, DUSP6, DVL3, ECM1, EGF, EIF2AK2, EIF2B4, ELK1, EPAS1, EPHA3, EPHA4, ERBB2, ERBB3, ERCC1, ERCC2, EREG, ETFDH, EXO1, EYA4, F2RL1, F2RL2, FADS1, FECH, FEN1, FER, FGA, FGB, FOSL1, FOXM1, FYN, GADD45B, GATA3, GCH1, GCLM, GFPT1, GGCX, GNA13, GOSR2, GPX3, GRB2, GRB7, GSTP1, GTF2H1, GTF2H4, H2BC11, H2BC12, HAS2, HDAC1, HDAC6, HIF1A, HLA-A, HLA-DPB1, HLA-E, HLA-F, HMBS, HMOX2, HNMT, HOXB13, HRH1, HSPA5, ID2, ID3, IER3, IFI35, IFI6, IFIH1, IFIT1, IFIT2, IFIT5, IFITM2, IFNGR1, IGHMBP2, IKBKE, IL12A, IL15, IL17RA, IL18, IL1RAP, IL6, IL6R, IRF2, IRF3, IRF7, ISG15, ISG20, ITCH, ITGA3, ITPR2, JAK1, JMJD1C, KIF22, KIF23, KIF2C, KIFAP3, KIFC1, KIN, LAMP2, LCN2, LGALS3BP, LGMN, LIAS, LIPA, LYN, MAP2K1, MAP2K3, MAP2K5, MAP3K11, MAP3K13, MAP3K5, MAP4K2, MAPK1, MAPK14, MAPKAP1, MARK2, MB, MBD4, MCRS1, MDM4, MECP2, MEF2A, MERTK, MET, MICA, MICB, MKI67, MLF2, MLH1, MLH3, MMP7, MNAT1, MORF4L2, MRE11, MRPS11, MSX2, MUTYH, MYC, MYDGF, NBN, NBR1, NCOA6, NDRG1, NET1, NF1, NFATC4, NFE2, NFKB2, NFKBIA, NFKBIL1, NFX1, NMI, NONO, NPC1, NPEPPS, NR4A2, NR4A3, NRAS, NTRK3, OAS1, OASL, OSMR, OTUB1, OXSR1, PAFAH1B2, PAK2, PARK7, PARP2, PARP4, PAX2, PCBP2, PCLAF, PCNA, PDE3B, PDGFB, PEBP1, PFN1, PHF21A, PIAS1, PIK3C3, PIK3CA, PIK3R3, PINK1, PLA2G4A, PLA2G4C, PLAT, PLPP3, PLSCR1, PMAIP1, PML, POLD1, POLD4, POLG2, POLR2E, POLR2F, POLR3F, PPBP, PPP2R5C, PPP4C, PRDX3, PRKCSH, PRNP, PROCR, PSAP, PSIP1, PSMA2, PSMA4, PSMB1, PSMB3, PSMB4, PSMB6, PSMB9, PSMC1, PSMC2, PSMC4, PSMD1, PSMD10, PSMD12, PSMD6, PSMD9, PSME1, PSME2, PTTG1, RAB5A, RAD1, RAD21, RAD50, RAD51AP1, RB1CC1, RBBP8, RFC3, RFC5, RPA1, RPS27A, RPS3, RPS6KB1, RTN4, RUNX1, RUVBL1, RUVBL2, SAMHD1, SCARB1, SCFD1, SCG2, SCNN1G, SDC2, SELENOP, SELL, SERPINA3, SERPINE1, SETX, SFPQ, SFRP1, SFRP4, SLC11A2, SLC16A1, SLC7A11, SMAD3, SMAD4, SMARCA5, SOCS1, SOCS3, SOD1, SOX4, SP100, SPP1, SRPK1, SRPK2, SSR1, SSRP1, STAT1, STAT2, TAP1, TAPBP, TFEC, TFPI, TFRC, TGFB2, TGFB3, THBD, THBS1, TIAL1, TIMELESS, TIPRL, TLN1, TNFAIP3, TNFAIP6, TNFRSF10B, TNFRSF1A, TNR, TOR1B, TPD52L1, TPP1, TRIM32, TRPA1, TRPC6, TSC22D2, TSPYL2, TUBB, TXNIP, TYMS, UBB, UBE2A, UBE2B, UBE2V2, UBE4B, UCK2, ULK1, UPF1, USP19, UVRAG, VGF, VRK2, VTN, WDR45, XDH, XPA, XRCC5, YAP1, YWHAZ, ZBTB17, ZBTB40, ZC3HAV1, ZFYVE26
Column: 12864_2016_2842_MOESM12_ESM.xlsx-targets_stress_response-PSMA3

Genes (59): ACTL6A, AFF3, ARID5B, BLVRA, CCDC6, CCNT1, CITED2, CREBBP, DPF2, ERCC3, ETV1, FLI1, FOXA1, GTF2E1, GTF2H4, HDAC3, HLF, ID4, IRF8, KLF5, LMO2, LYL1, MECP2, MTA1, MYCBP, NCOA4, NCOA6, NCOR2, NFIA, NR3C2, PBX2, PEG3, POU2F2, POU6F1, PPP1R13B, PTTG1, PURA, RARB, RELB, RPA3, SALL2, SERTAD2, SETDB1, SOX12, STAT5A, STRAP, TFDP2, WT1, XRCC6, YAF2, YBX3, ZNF148, ZNF165, ZNF205, ZNF211, ZNF282, ZNF324, ZNF337, ZNF7
Column: 12864_2016_2842_MOESM7_ESM.xlsx-Sheet1-Discovery

Genes (28): AATF, ABCE1, ARID3A, BAZ2A, BRPF1, CBX3, ENO1, ERF, FOXM1, GTF3A, HDAC9, IRF6, MAZ, NFATC3, PHB2, PHF20, POU3F2, PRKN, PSIP1, PURA, RARG, REL, SETDB1, TLE5, TSC22D3, ZBTB16, ZNF135, ZNF516
Column: 12864_2016_2842_MOESM7_ESM.xlsx-Sheet1-Unnamed_1

Genes (34): AFF3, ARNT2, ASCL2, ATF7, BRCA2, ELOB, GATA6, HMGB3, IFI16, IRF8, KDR, MECP2, MYB, MYCL, NFE2L3, NR1H4, ONECUT1, PRRX1, RUNX3, ST18, SUPT4H1, TAF5, TBX19, TCF12, TCF21, TCF7, TFAP2C, ZBTB39, ZFP69B, ZNF200, ZNF211, ZNF282, ZNF44, ZNF688
Column: 12864_2016_2842_MOESM7_ESM.xlsx-Sheet1-Unnamed_2

Genes (24): ARID1A, ATF6, CDK2, CDK8, CREBL2, FOXM1, GATAD1, HHEX, HOXC5, HOXC6, HSF1, HSF2, ID4, KLF11, NFIB, NFKB1, RXRB, SMAD4, SMARCA2, SS18L1, TBPL1, ZBTB25, ZNF345, ZNF629
Column: 12864_2016_2842_MOESM7_ESM.xlsx-Sheet1-Unnamed_3

Genes (42): ACTL6A, AP2B1, CDC6, E2F6, ETV5, FOXE1, FOXM1, HDAC1, HDAC2, HHEX, IRF5, KLF11, LEF1, LMX1B, MAX, MBD1, MLXIP, MTF1, MYB, NCOA3, NFATC1, NFE2L2, NFIA, NOTCH3, NPAS1, NPAS2, PBX1, PIAS3, PLAGL2, POU3F1, PTTG1, SOX15, SOX2, SOX21, SP100, TAF2, TFDP1, THRA, THRB, VDR, YY1, ZNF32
Column: 12864_2016_2842_MOESM7_ESM.xlsx-Sheet1-Unnamed_4

Genes (86): AR, ARID5B, ASCL2, BAG1, BIN1, CBX2, CDK8, CEBPA, CREB5, CSDC2, CTBP2, E2F3, ELF5, EN2, ENO1, EPAS1, ETS1, ETV5, FOXD2, FOXF2, FOXJ1, FOXN1, GATA2, GATA3, GLI3, HDAC1, HNF4G, HOXA2, HOXA4, HOXB2, HOXB5, HOXB7, HOXD10, HOXD8, HOXD9, IGFBP1, IRF5, IRX3, IRX5, JUP, KAT7, KDR, LITAF, LMO1, LMO3, LMX1B, LRRFIP1, MAF, MYCL, MYCN, MYT1, NFIB, NR1H3, NR1I3, OSR2, PARP1, PAX2, PAX8, PGR, POU3F4, PROX1, RXRA, SALL2, SLC22A1, SMAD2, SMARCA1, SMARCA2, SNAPC1, SOX30, SREBF2, SS18L1, SSRP1, ST18, TFAP2C, TFEC, THRA, TSC22D4, VDR, VTN, WT1, ZNF132, ZNF160, ZNF189, ZNF44, ZNF516, ZNF536
Column: 12864_2016_2842_MOESM7_ESM.xlsx-Sheet1-Unnamed_5

Genes (44): BCL3, BCL6, CCNH, CDKN1A, ERF, EZH1, FOSL2, HIF1A, HOXB3, HOXD8, ING1, IRF2, KLF5, LHX2, LYL1, MAF, MYCL, NFKB1, NFKB2, NFYB, NKX3-1, NR2F2, PLAG1, POU6F1, RELB, RERE, RUNX1, SERTAD2, SETDB1, SMAD5, SMAD6, STAT6, TEAD4, TP53BP2, TSC22D1, TSC22D2, YAF2, ZBTB43, ZBTB5, ZNF165, ZNF174, ZNF197, ZNF200, ZNF263
Column: 12864_2016_2842_MOESM7_ESM.xlsx-Sheet1-Unnamed_6

Genes (48): ACTL6A, AHR, BAG1, BRCA1, CDK2, CEBPA, CEBPZ, DEK, DNMT1, E2F1, E2F6, GLI3, HDGF, HNF4G, HOXD1, IRF8, IRX3, IRX5, JUND, LITAF, MAFF, MEF2D, MYBL2, MYCL, NFE2L2, NFIX, NFKBIA, NR3C2, NSD2, PA2G4, PLAGL2, POU6F1, RAD21, RARG, RLF, RORA, SATB1, SMAD3, SMARCC2, SPI1, STAT6, STRAP, SUZ12, TAF2, TCF3, TSC22D2, VPS72, ZNF165
Column: 12864_2016_2842_MOESM7_ESM.xlsx-Sheet1-Validation

Genes (36): AATF, ARID5A, BCL3, CEBPZ, CREB3, CREB3L1, E2F3, FOSL1, FOXE1, HDGF, HOXA5, HSF1, IRF8, JUP, KAT7, LMO2, MEOX2, MITF, MYC, NFE2L1, NONO, NOTCH3, NR2C1, OVOL2, PAX6, PLAGL2, PMS1, PPARA, SFPQ, SPI1, SUPT5H, TCF21, TFAP2A, TRAF4, ZNF132, ZNF174
Column: 12864_2016_2842_MOESM7_ESM.xlsx-Sheet1-Unnamed_8

Paper: PMC4975902
